Paper: PMC8765667 (part 5 of 7)
Gene lists read by software from the paper's tables and supplementary files (Rummagene). Names were converted to human gene symbols, whatever the organism studied; row order is not kept.

Column: pbio.3001065.s015.xlsx-DEGS_Q_0_05_SCV_40C_SCV_37C-NAME
Genes (1532): ABAT, ABCA12, ABHD3, ABHD6, ABLIM2, ABTB1, ACAT2, ACER2, ACO1, ACRBP, ACSL1, ACSL5, ACTN1, ACTN2, ADAM8, ADAMTS3, ADAP2, ADAR, ADAT2, ADD1, ADGRB2, ADGRF3, ADGRG1, ADH7, ADI1, ADM, ADPRH, AFAP1, AFF4, AGMAT, AGO2, AGR3, AHCTF1, AHNAK2, AHSA1, AIFM3, AIM2, AJM1, AK1, AKAP17A, AKAP7, AKAP9, AKR7A2, AKR7L, ALG12, ALKBH3, ALKBH5, ALPK3, ALX1, AMBRA1, AMN, AMOTL2, AMPD3, ANAPC16, ANGPT2, ANKDD1A, ANKFY1, ANKLE2, ANKRD1, ANKRD12, ANKRD13C, ANKRD24, ANKRD33B, ANKRD44, ANKRD6, ANKUB1, ANKZF1, ANXA4, ANXA5, AOC2, AP3M2, APBB3, APOA1, APOBEC3A, APOBEC3B, APOBEC3G, APOL1, APOL2, APOL6, APTX, AQP6, ARAP1, ARAP2, ARHGAP30, ARHGAP9, ARHGEF17, ARHGEF38, ARHGEF39, ARID3A, ARID4B, ARK2C, ARL5B, ARMC12, ARMCX2, ARRB1, ARRDC3, ASB9, ASGR1, ASPG, ASPM, ATAD3C, ATAD5, ATF3, ATF4, ATG14, ATG4B, ATG4C, ATOH8, ATP2B3, ATP2C1, ATPSCKMT, ATXN7L1, ATXN7L3B, AUP1, AURKA, AURKB, AVIL, B2M, B3GNT2, B3GNT4, B3GNT7, B3GNT9, BAG1, BAG2, BAG3, BAIAP3, BANF1, BANP, BATF2, BBC3, BCL2, BCL2L13, BCL3, BCO2, BDKRB2, BEST3, BHLHE40, BHLHE41, BIRC5, BLM, BMAL2, BMP4, BPNT2, BRCA2, BRIP1, BTAF1, BTBD8, BTC, BTG2, BTRC, BUB1, BUB1B, C11orf96, C2CD4A, C2CD4B, C2orf42, C4orf46, C5orf34, CABIN1, CABP5, CACNA1I, CACNG8, CACYBP, CALCOCO1, CALCRL, CAMSAP3, CAP2, CAPN13, CAPN15, CASP6, CASP9, CATSPER3, CATSPERE, CBX7, CCDC150, CCDC17, CCDC60, CCDC68, CCDC71L, CCN1, CCNA2, CCNB2, CCNC, CCNH, CCNL1, CCNYL1, CCP110, CCR1, CCT3, CCT4, CCT5, CCT6B, CCT7, CD177, CD274, CD38, CD46, CD83, CDC14A, CDC25A, CDC25C, CDC6, CDHR2, CDIPT, CDK10, CDK17, CDK5RAP3, CDKAL1, CDKL5, CEL, CELSR3, CEMIP2, CENPA, CENPE, CENPL, CENPM, CEP126, CEP350, CEP44, CEP55, CEPT1, CERS2, CFAP100, CFAP263, CFAP298-TCP10L, CFAP77, CFAP96, CGB7, CHAF1B, CHD1, CHD2, CHD7, CHMP2B, CHRNA10, CIART, CIB2, CIC, CIMIP5, CIP2A, CKAP2L, CKS2, CLCN7, CLDN12, CLDN15, CLEC18B, CLEC7A, CLIP1, CLIP4, CLK1, CLK3, CLK4, CLSPN, CMPK2, CMTR1, CNGA3, CNKSR3, CNOT1, CNP, CNPY3, CNST, CNTN5, COBL, COG4, COLGALT1, COMMD3, COMP, COX6B2, CP, CPEB2, CPEB3, CPEB4, CREB3L1, CREB5, CRELD1, CRIP2, CRY1, CRYBG2, CSF1, CSF3, CSRNP1, CSTF2T, CTBP1, CTDSP2, CTDSPL2, CTSA, CTU1, CWC22, CWH43, CXCL10, CXCL2, CXCL3, CXCL9, CYLD, CYP1B1, CYP20A1, CYP24A1, CYP4F3, CYTH2, DCAF16, DCP1A, DDHD2, DDIT3, DDR2, DDX39A, DDX60, DDX60L, DEDD2, DEF8, DENND3, DENND5A, DENND5B, DEPDC1, DEPDC1B, DET1, DFFA, DGAT2, DHX34, DHX36, DHX58, DIAPH3, DLEC1, DLGAP5, DLX2, DMPK, DMWD, DNAAF2, DNAAF3, DNAH14, DNAH17, DNAJA1, DNAJA4, DNAJB1, DNAJB2, DNAJC14, DNASE1, DNASE1L2, DOCK4, DOK2, DOK3, DONSON, DPAGT1, DPH6, DPP7, DRC7, DSE, DTL, DTX3L, DTX4, DUOX2, DUOXA2, DUSP1, DUSP10, DUSP18, DUSP2, DUSP5, DYNLL1, DYNLRB2, DYRK1A, DYRK2, DZANK1, DZIP3, E2F3, E2F7, EBI3, ECT2L, EDEM1, EDN1, EEF1AKMT1, EFCAB7, EGR1, EGR2, EGR3, EGR4, EHD4, EID3, EIF2AK2, EIF2AK3, EIF4A1, EIF4A2, ELF3, ELK3, ELL, ELP1, EMB, EML5, ENGASE, ENO2, ENOX1, EOGT, EPC1, EPC2, EPN2, EPPIN, EPS8, EPS8L2, EPSTI1, ERBB2, ERBB4, ERCC6L, ERCC6L2, EREG, ERG28, ERVH48-1, ESCO1, ESPL1, ESRRG, ESYT1, ETNK1, ETNK2, ETS2, ETV6, ETV7, EVC2, EXO1, EXOC3L4, EXPH5, EZH2, FAIM2, FAM107A, FAM111A, FAM111B, FAM117A, FAM169A, FAM171A1, FAM193A, FAM193B, FAM221B, FAM76B, FAM78A, FANCA, FANCI, FANCL, FAP, FASTK, FBF1, FBN1, FBXL8, FBXO4, FBXW10, FBXW7, FCN3, FEM1C, FGD2, FGF13, FGF17, FHIP1B, FHIP2A, FHIP2B, FKBP4, FKBP5, FLACC1, FNBP1L, FNIP1, FNIP2, FOCAD, FOS, FOSL1, FPGS, FPGT-TNNI3K, FRMD3, FRMD4B, FRS2, FZD3, GAA, GABPB2, GADD45B, GALNS, GALNT12, GARIN4, GAS2L1, GAS2L3, GBGT1, GBP1, GBP4, GBP5, GBP6, GCA, GCH1, GCM1, GCNA, GDF15, GDI1, GDPGP1, GEM, GEN1, GFM2, GGA1, GGCX, GINS4, GJB5, GKAP1, GLP2R, GLS, GLYCTK, GMNC, GMPR, GNB1L, GNB3, GNB4, GOLGA8A, GOLM1, GPAA1, GPATCH11, GPATCH2, GPBP1, GPR137, GPR155, GPR162, GPX2, GPX8, GRHL3, GRIK2, GRIP2, GSTA4, GTF3C1, GTF3C3, GTPBP1, GTPBP2, GTSE1, H1-0, H1-4, H2AC11, H2AC13, H2AC6, H2BC12, H2BC21, H2BC9, H3C10, H3C12, HAGH, HAUS5, HDAC9, HDX, HEATR6, HECTD3, HELLS, HELZ2, HEMK1, HERC4, HERC5, HERC6, HES1, HESX1, HFE, HGFAC, HGS, HIBCH, HIF3A, HIGD2B, HIVEP1, HIVEP2, HJURP, HK1, HLF, HMCN2, HMGCS1, HOATZ, HP1BP3, HPRT1, HPSE, HROB, HS3ST2, HSBP1, HSD17B1, HSDL2, HSF4, HSH2D, HSP90AA1, HSP90AB1, HSPA14, HSPA4, HSPA4L, HSPA8, HSPB1, HSPD1, HSPE1, HSPH1, HTR2B, ICAM1, IDO1, IER2, IFI35, IFI44, IFI44L, IFI6, IFIH1, IFIT1, IFIT2, IFIT3, IFIT5, IFITM1, IFITM3, IFNL1, IFNL2, IGF2BP3, IKZF3, IL11, IL12A, IL22RA1, IL2RG, IL32, IL37, IL6, INF2, ING3, ING5, INO80, INTS5, INTS8, IQGAP3, IQSEC1, IRAK2, IRF1, IRS2, ISCA1, ISG15, ISG20, ITGA10, ITGAM, ITGB1BP1, ITGB3, ITPKC, ITPR1, ITPRIP, JAK2, JAKMIP3, JMJD1C, JPT2, JUN, JUNB, KANSL1L, KAT2A, KATNIP, KCND1, KCNH3, KCNN1, KCNU1, KDM6B, KIAA2013, KIF14, KIF18B, KIF1C, KIF20A, KIF20B, KIF23, KIF2C, KIFC3, KLC2, KLF10, KLF6, KLHDC7B, KLHDC8A, KLHL12, KLHL17, KLHL22, KLHL25, KLHL27, KLHL38, KLK14, KLK8, KMO, KNL1, KRT24, KYAT3, LAGE3, LAMA2, LAMB2, LAMP3, LANCL2, LAP3, LARP6, LARS2, LATS2, LCAT, LCK, LCP2, LDLR, LEMD1, LEPROTL1, LGALS9, LIF, LINGO4, LMAN2, LMAN2L, LMO2, LMOD1, LNX1, LRP2, LRP5, LRRC14, LRRC15, LRRC24, LRRC37B, LRRC39, LRWD1, LSMEM2, LURAP1, LYN, LYPD3, LYRM1, LZTR1, MACC1, MAD2L1BP, MAFF, MAFG, MAFK, MAGI1, MAGIX, MAMDC4, MAP1LC3A, MAP2K4, MAP2K6, MAP3K10, MAP3K12, MAP3K13, MAP3K14, MAP3K20, MAP3K8, MAPK14, MAPKBP1, MARCHF7, MAST3, MASTL, MB21D2, MBOAT2, MBTPS1, MCF2L2, MCHR1, MCM10, MCM2, MCM4, MCM5, MCM7, MCTP2, MDM2, ME1, MEFV, MEGF8, MELK, MEN1, MERTK, METRN, METTL21A, METTL25, METTL27, MEX3A, MFSD12, MGAT1, MGAT3, MGME1, MIB2, MICAL2, MICALL2, MID1IP1, MIDEAS, MKI67, MKNK2, MLEC, MLKL, MMACHC, MND1, MNS1, MOGS, MORN5, MPHOSPH8, MPHOSPH9, MPI, MRPL18, MRPL33, MRRF, MSANTD2, MSH4, MT-CO1, MT-CO3, MT1M, MTCH1, MTF2, MTFR2, MTHFD1L, MTHFD2, MTHFSD, MTMR1, MTUS1, MUC12, MVK, MX1, MX2, MXD1, MXD4, MYC, MYCBP2, MYD88, MYO16, MYO7A, MYORG, MYOT, MYRFL, MYSM1, NAA25, NADSYN1, NAF1, NAGLU, NAMPT, NAPA, NBL1, NCAPG, NCAPG2, NCAPH, NCBP1, NCBP2L, NCF1, NCKAP5L, NCOA7, NDC80, NDOR1, NDRG1, NDUFB2, NDUFC1, NEB, NECAB3, NEDD4, NEDD9, NEK10, NEK6, NFAT5, NFATC2, NFKB1, NFKB2, NFKBIA, NFKBIE, NFKBIZ, NFS1, NIBAN3, NID1, NIPSNAP2, NKPD1, NLRC5, NME6, NMNAT2, NOCT, NPBWR1, NPFFR2, NPHS1, NPTXR, NPW, NR1D1, NR1D2, NR1H3, NR2F6, NR3C1, NR4A1, NR4A3, NR5A1, NR6A1, NRBP2, NSD3, NSMCE2, NSMCE4A, NSRP1, NT5C, NT5C3A, NTNG2, NTRK2, NUAK1, NUAK2, NUB1, NUDT16L1, NUDT4, NUDT9, NUF2, NUMBL, NUP153, NUPR1, NWD2, OAS1, OAS2, OAS3, OASL, ODAD3, OGFR, OIT3, OMA1, OPLAH, OPTN, OR52N4, ORC1, ORMDL2, OSBPL10, OSBPL9, OSGIN1, OSM, OST4, OVOL1, OXGR1, P2RX6, P3H4, P4HA1, P4HA2, P4HTM, PACS2, PACSIN2, PAIP2B, PALMD, PAN2, PAPOLA, PAQR7, PARP12, PARP14, PARP3, PARP9, PATL1, PATL2, PBK, PCBD1, PCBD2, PCDH1, PCDH17, PCED1B, PCID2, PCYOX1, PDCD1LG2, PDE10A, PDE7B, PDIA2, PDK1, PDK2, PDLIM3, PDP2, PDXK, PELI1, PER1, PER2, PER3, PEX12, PEX6, PGD, PGGHG, PHAF1, PHB2, PHEX, PHF11, PHF7, PHLPP2, PI4K2B, PIF1, PIGA, PIGB, PIGF, PIGL, PIK3AP1, PIM1, PIMREG, PIP, PIP5K1A, PKD1, PKNOX1, PLA2G4C, PLA2G6, PLAAT1, PLAU, PLAUR, PLEKHA4, PLEKHA6, PLEKHD1, PLEKHG2, PLEKHG6, PLIN1, PLIN4, PLK2, PLK4, PLOD1, PLOD3, PLPBP, PLSCR1, PLXNA1, PLXNA3, PMAIP1, PMEPA1, PMF1, PML, PNMA1, PNPLA6, PNPT1, POGLUT2, POGLUT3, POLD3, POLE2, POLG2, POLQ, POU2AF3, POU2F2, PPDPF, PPID, PPM1M, PPME1, PPP1R15A, PPP2R2A, PPP2R5B, PPP4R1, PPP4R2, PPP4R4, PPRC1, PPTC7, PRDM1, PRDM6, PRDM8, PREPL, PRICKLE1, PRKCE, PRKCH, PRKCSH, PRR11, PRR12, PRRT1B, PSAT1, PSCA, PSD3, PSMC3, PSME4, PSPC1, PSPH, PSPN, PTBP2, PTCH1, PTGER2, PTGES3, PTGS2, PTN, PTOV1, PTPN18, PTPN21, PTPN6, PTPRB, PTTG1, PUS10, PWWP3A, PXT1, PYGM, PYGO2, QPRT, QRICH2, R3HDM2, RAB26, RAB36, RAB42, RABL2A, RAC3, RACK1, RAD51, RAD51AP1, RAD51D, RAD52, RAET1L, RANBP10, RAPGEF2, RASEF, RASGEF1B, RASGRP3, RASSF10, RBBP6, RBBP8NL, RBM11, RBM14, RBM3, RBM4, RBM44, RBM4B, RCC1, RCN3, RELB, REN, REPS1, RETREG3, REV3L, REXO5, RFC3, RFX2, RGCC, RGS1, RGS5, RGSL1, RHBDD2, RHCE, RICTOR, RIGI, RIOK3, RIPK2, RIPK4, RIT1, RITA1, RLF, RLIM, RMI2, RMND5A, RND3, RNF111, RNF112, RNF115, RNF123, RNF126, RNF167, RNF187, RNF20, RNF213, RNF32, RNFT1, RORA, RORB, RPAP1, RPL22L1, RPL3, RPS12, RPS27L, RPS6KL1, RRAD, RRAGD, RRM2, RSAD2, RSF1, RSRC2, RTKN2, RTP4, RUNX2, RWDD2A, SAMD15, SAMD4A, SAMD9, SAMD9L, SARAF, SAT1, SATB2, SAXO5, SCAMP4, SCAP, SCAPER, SCD, SCGB3A1, SCLT1, SCML1, SDF2, SEC14L4, SEC24A, SEL1L3, SELENOW, SEMA3A, SENP1, SERF2, SERINC2, SERPINB10, SERPINB4, SERPINB9, SERPINH1, SERTAD2, SERTAD3, SFSWAP, SGK2, SGO1, SH2B3, SH3BGR, SH3BP5L, SHFL, SHISA8, SHROOM1, SHTN1, SIGIRR, SIN3A, SIRPB2, SIRT1, SIRT7, SIX5, SKA3, SLAMF7, SLC10A1, SLC13A3, SLC15A3, SLC16A11, SLC16A13, SLC18B1, SLC19A2, SLC20A1, SLC22A1, SLC22A17, SLC22A23, SLC23A2, SLC23A3, SLC25A12, SLC25A13, SLC25A19, SLC25A25, SLC25A28, SLC25A3, SLC25A45, SLC25A6, SLC26A6, SLC27A1, SLC28A3, SLC34A3, SLC35B2, SLC35E2B, SLC35E3, SLC36A4, SLC38A10, SLC38A6, SLC39A10, SLC3A2, SLC46A1, SLC5A3, SLC5A6, SLC66A2, SLC6A12, SLC6A6, SLC75A1, SLC7A5, SLCO5A1, SLF2, SLFN13, SMAD6, SMCHD1, SMCO2, SMPD1, SMURF1, SMYD2, SNAP23, SNIP1, SNRNP48, SNRPB, SNX16, SNX3, SNX33, SOCS1, SOD1, SORBS1, SOX5, SOX6, SP100, SP110, SP4, SPACA9, SPAG17, SPAG9, SPATA18, SPATS2L, SPC24, SPDL1, SPDYA, SPDYC, SPEF2, SPINDOC, SPMIP3, SPON2, SPR, SPRY4, SPRYD3, SQSTM1, SRBD1, SREBF1, SRFBP1, SRPRB, ST13, STAG1, STAP2, STARD3, STARD5, STAT1, STAT2, STAT6, STC2, STEAP4, STIP1, STK17B, STX11, STX19, STX1B, STXBP1, STYK1, SUGT1, SUMO3, SUOX, SUPT6H, SUSD1, SUSD2, SUSD3, SWT1, SYNE2, SYNE3, SYS1, SYT5, SYTL3, TAF12, TAF1C, TAF1D, TAF4B, TAF6, TAGAP, TANGO2, TARBP1, TASP1, TBC1D15, TBC1D16, TBC1D22B, TBC1D8, TBCK, TBL3, TBX15, TBX4, TCERG1, TCF7L2, TCHH, TCIM, TCN2, TCP1, TCTN1, TDRD7, TEKT4, TENT5A, TESC, TET3, TEX10, TFEB, TFF1, TFRC, TGFB3, TGIF2, TGM1, THAP11, THAP9, THBS1, THEMIS2, THNSL1, THSD7A, TIAM2, TICAM1, TIPARP, TLE4, TLK2, TLR5, TM2D2, TMC6, TMCO4, TMEM119, TMEM140, TMEM147, TMEM150A, TMEM18, TMEM268, TMEM270, TMEM40, TMEM62, TMEM86A, TMEM88, TMPRSS11A, TNFAIP2, TNFAIP3, TNFAIP6, TNFRSF9, TNFSF10, TNFSF13B, TNRC6C, TOB1, TOB2, TOGARAM2, TOM1L2, TOMM20, TOP2A, TOR1B, TP53I13, TPD52L2, TPPP, TRADD, TRAF4, TRAPPC5, TRIB2, TRIM14, TRIM21, TRIM22, TRIM25, TRIM38, TRIM47, TRIM5, TRIO, TRMT11, TRMT112, TRNP1, TROAP, TRPC1, TRPS1, TRPV1, TRPV4, TSC22D2, TSHZ1, TSLIG3A, TSNAX, TSPAN13, TSPAN3, TSPYL1, TSPYL4, TTC17, TTC21B, TTC7A, TTK, TUBB1, TUBE1, TUFT1, TXLNA, TXNIP, TXNRD3, U2AF2, UBAP1L, UBAP2, UBASH3A, UBC, UBE2D1, UBE2L6, UBE3B, UBR4, UBR5, UCN2, UGT1A1, UGT1A6, UGT3A2, ULBP1, UNC45A, UQCC3, USF2, USP15, USP18, USP2, USP21, USP25, USP31, USP32, USP42, USP45, USP6NL, UTP15, UTRN, UVRAG, VASH2, VAT1, VPS26B, VPS37B, VPS4B, VRK3, VTI1B, VWCE, VWF, WARS1, WAS, WBP1, WDFY4, WDR43, WDR6, WEE1, WFDC11, WFIKKN1, WFS1, WHRN, WIPI1, WSB1, WWC3, XAB2, XAF1, XKR8, XPNPEP1, XRN1, YAF2, YJEFN3, YPEL3, ZBTB10, ZBTB2, ZBTB20, ZBTB21, ZBTB43, ZC3H12A, ZC3H12C, ZC3H18, ZC3H4, ZC3H8, ZC3HAV1, ZFAND4, ZFHX2, ZFP36, ZFP36L2, ZFP41, ZFTRAF1, ZFYVE16, ZFYVE19, ZGLP1, ZKSCAN2, ZMAT2, ZNF117, ZNF143, ZNF184, ZNF189, ZNF226, ZNF233, ZNF267, ZNF274, ZNF292, ZNF317, ZNF335, ZNF337, ZNF341, ZNF367, ZNF420, ZNF442, ZNF471, ZNF507, ZNF532, ZNF548, ZNF569, ZNF608, ZNF630, ZNF639, ZNF644, ZNF646, ZNF692, ZNF7, ZNF700, ZNF737, ZNF750, ZNF768, ZNF77, ZNF771, ZNF799, ZNF862, ZNFX1, ZSCAN22, ZSCAN26, ZSWIM6, ZWINT, ZYG11A

Column: pbio.3001065.s015.xlsx-IFN_transcript_expression-Unnamed_0
Genes (5): IFNB1, IFNL1, IFNL2, IFNL3, IFNL4

Column: pbio.3001065.s008.xlsx-DEGs_Q_0_05_Mck40_Mck37-ID
Caption: The datasets generated and analyzed during the current study are available in Supplemental Files; **S1**  RNA-Seq data analysis for Mck-treated respiratory tissues incubated at 37 and 40°C.Mck, mock; RNA-Seq, RNA sequencing.(XLSX)  Click here for additional data file
Genes (629): ABCA12, ABCA5, ABHD3, ABHD6, ABLIM2, ACADL, ACAT2, ACRBP, ACSL5, ADAP2, ADGRB2, ADGRF3, ADK, ADTRP, AGMAT, AGR3, AHSA1, AIFM3, AJM1, AKAP17A, AKR7L, ALB, ALKBH3, AMPD3, ANKRD24, ANKRD65, ANKUB1, AOC2, AOC3, AP3M2, APTX, AQP6, ARHGDIG, ARHGEF39, ARK2C, ARMCX2, ARMCX4, ASB9, ASL, ASPG, ASPM, ATAD3C, ATAD5, ATP2C1, AUP1, AURKB, AVIL, B2M, B3GNT2, B3GNT4, BAG2, BAG3, BANP, BCAT1, BCO2, BIRC5, BLACAT1, BLM, BPIFB1, BPNT2, BTBD8, BTNL8, BTRC, BUB1B, C15orf62, C19orf38, C2orf42, CACYBP, CAMK2G, CAP2, CAPN15, CASP9, CASS4, CATSPER3, CATSPERE, CCDC117, CCDC150, CCDC154, CCNA2, CCNB2, CCNE1, CCNH, CCP110, CCT3, CCT4, CCT5, CCT6A, CCT6B, CD177, CDHR2, CEBPZ, CENPO, CEP55, CGAS, CGB7, CHMP2B, CHRNA9, CIP2A, CKS2, CLDN15, CLEC18B, CLEC7A, CLIP4, CLK3, CLYBL, CNGA3, CNPY3, CNTN5, COL9A2, COMP, CREB3L1, CREBZF, CRELD1, CRY1, CTDSP2, CTU1, CYB5R4, CYP2E1, DCAF16, DDHD2, DEDD2, DELE1, DENND3, DFFA, DHX34, DIAPH3, DLGAP5, DNAJA1, DNAJB1, DNAJB4, DNASE1, DNASE1L2, DOK2, DONSON, DRC3, DROSHA, DSE, DYRK2, E2F7, ECM2, ECT2L, EDEM1, EFHC2, EID3, EIF4A2, EMB, ENO2, EOGT, EPN2, EPPIN, ERBB4, ERG28, ERICH6, ERMAP, ERMN, ESAM, ESPNL, ETS1, EVC2, EXO1, EXPH5, FADS2, FAIM2, FAM107A, FAM221B, FANCI, FASN, FASTK, FBF1, FBXO2, FCN3, FERMT3, FGF17, FGFR1OP2, FHIP1B, FKBP4, FLACC1, FPGS, FPGT-TNNI3K, FTCD, FUCA2, FUT8, FXR1, GAL3ST1, GALNT12, GALNT18, GCNA, GDI1, GGCX, GGT6, GHRL, GINS4, GJB5, GK5, GKAP1, GLS, GLYCTK, GNB1L, GNB3, GPR162, GPR180, GPX8, GRIK5, GTF3C3, GTSE1, H1-0, H2AC11, H2AC13, H2AC6, H2BC12, H2BC15, H2BC21, H2BC5, H2BC6, H2BC8, H2BC9, H3C10, H3C6, H3C8, H4C4, H4C8, HAPLN2, HEATR6, HELLS, HEMK1, HERC4, HGFAC, HIBCH, HIF1A, HIF3A, HIGD2B, HJURP, HK1, HLF, HMCN2, HNRNPC, HPRT1, HROB, HSF4, HSP90AA1, HSP90AB1, HSP90B1, HSPA4, HSPA4L, HSPA5, HSPA8, HSPD1, HSPE1, HSPH1, IFT27, IGF2BP3, IGFBP3, IL11, IL12A, IL1R2, IL22RA1, INTS8, IQGAP3, ITGA10, ITGA7, JAKMIP3, JPH2, KANSL1L, KAT2A, KCND1, KCNJ14, KCTD6, KIAA1614, KIF14, KIF20A, KIF2C, KIFC3, KLC2, KLHL12, KLK5, KNL1, LANCL2, LAPTM5, LARS2, LIPC, LMAN2L, LMO2, LMOD1, LRP5, LRRC15, LRRC24, LRRC36, LRRC39, LSMEM1, LURAP1, LYG1, MAMDC4, MAN2B1, MAP2K6, MAP3K12, MAPK14, MARCHF7, MCF2L2, MCHR1, MCM4, MCM5, MDN1, ME1, MEFV, METRN, METTL21A, METTL25, METTL27, MFSD1, MFSD12, MIB2, MID1IP1, MKI67, MKNK2, MMP13, MPHOSPH8, MPP2, MRPL18, MSH4, MTCH1, MTFR2, MTNR1A, MVK, MYOT, N4BP3, NAA16, NADSYN1, NAGLU, NCAPG2, NCAPH, NCBP1, NDRG4, NEB, NEK10, NHLH1, NIBAN3, NKPD1, NMNAT2, NMU, NOL6, NOL8, NPC1L1, NPR2, NPTXR, NPW, NRBP2, NRSN2, NSMCE4A, NUDT3, NUDT4, NUDT9, NUMBL, OGA, OIT3, OMA1, OPLAH, OR2B6, OSGIN1, OXTR, P2RX6, P4HA1, P4HA2, PAN2, PAPOLA, PARP3, PARPBP, PBK, PCBD1, PCBD2, PCED1B, PCSK1N, PDE6A, PDE7B, PDIA2, PDIA5, PDK1, PEX12, PFKFB2, PGD, PGGHG, PHAF1, PHB2, PHEX, PIF1, PIGL, PIMREG, PKD1, PKNOX1, PKP4, PLA2G3, PLA2G6, PLEKHD1, PLIN4, PLOD1, PLOD3, PLPBP, PLXNA3, PMEPA1, PMF1, PNPLA3, POLG2, POLK, POLQ, POU2AF3, PPDPF, PPID, PPME1, PRAM1, PRDM6, PRR11, PSMC3, PSPN, PTGES3, PTOV1, PTPRQ, PTTG1, PUS10, PWWP3A, PXT1, QARS1, QPRT, QRICH2, RAB26, RABEP2, RAC3, RAD52, RANBP10, RASAL3, RASSF4, RASSF6, RBM14, RBM15, RBM3, RBM4, RBM48, RCC1, RCN3, REEP2, RFC3, RFX2, RGCC, RGS5, RHBDD2, RND2, RNF112, RNF126, RPAP1, RPL22L1, RPS6KL1, RRM2, RTKN2, S100A7, SAA2, SACK1E, SAMD15, SAT1, SATB2, SCAMP4, SCART1, SCGB2B2, SCO2, SCRN2, SDF2, SERPINH1, SERTAD1, SFTPD, SHROOM1, SIX5, SLA2, SLAMF7, SLC10A6, SLC16A11, SLC16A13, SLC18B1, SLC23A2, SLC23A3, SLC25A10, SLC25A18, SLC25A45, SLC25A6, SLC26A6, SLC27A5, SLC28A3, SLC35B2, SLC35E3, SLC36A4, SLC39A10, SLC46A1, SLC47A2, SLC5A6, SLC6A6, SLC7A5, SLFNL1, SMAD6, SNAI3, SNRPB, SNX3, SNX4, SORBS1, SOWAHA, SPACA9, SPACDR, SPAG17, SPART, SPDL1, SPMIP3, SPR, SPRED3, SPTSSA, SREBF1, SRRM5, SRSF7, ST13, STAR, STAT6, STIP1, STN1, STX1B, STXBP1, SUGT1, SULT1A1, SUMO3, SYT5, SYVN1, TAF6L, TARBP1, TASP1, TBC1D8, TBCK, TBX4, TCAP, TCEAL3, TCERG1, TCN2, TCP1, TENT5B, TFPI2, TFRC, TG, THAP2, THAP3, THAP9, THNSL1, TJAP1, TM2D2, TMCC2, TMCO4, TMED3, TMEM18, TMEM200A, TMEM268, TMEM270, TMEM40, TMEM86A, TMOD4, TNFAIP2, TNNC1, TNNT2, TOB2, TOGARAM2, TOMM20, TOP2A, TP53I3, TPPP, TRA2A, TRABD2A, TRAF2, TRAPPC5, TRIB2, TRMT11, TRMT112, TROAP, TRPM3, TSNAX, TSPYL4, TTC17, TUBB1, TUBE1, TXNRD3, TYMP, UBAP1L, UBTF, UCN2, UGT1A1, UHRF1, USP21, UVSSA, VASH1, VPS4B, VPS51, VSTM5, VWCE, VWF, WBP1, WDR6, WDR87, WFDC11, WFIKKN1, WFS1, WHRN, WIPI1, WSB1, WWC3, XKR8, XPO1, YJEFN3, ZC3H18, ZC3H8, ZDHHC19, ZGLP1, ZHX3, ZNF143, ZNF189, ZNF280D, ZNF329, ZNF337, ZNF341, ZNF385C, ZNF471, ZNF513, ZNF569, ZNF610, ZNF638, ZNF646, ZNF761, ZNF768, ZNF816, ZSCAN22, ZSCAN26

Column: pbio.3001065.s008.xlsx-DEGs_Q_0_05_Mck40_Mck37-NAME
Genes (632): ABCA12, ABCA5, ABHD3, ABHD6, ABLIM2, ACADL, ACAT2, ACRBP, ACSL5, ADAP2, ADGRB2, ADGRF3, ADK, ADTRP, AGMAT, AGR3, AHSA1, AIFM3, AJM1, AKAP17A, AKR7L, ALB, ALKBH3, AMPD3, ANKRD24, ANKRD65, ANKUB1, AOC2, AOC3, AP3M2, APTX, AQP6, ARHGDIG, ARHGEF39, ARK2C, ARMCX2, ARMCX4, ASB9, ASL, ASPG, ASPM, ATAD3C, ATAD5, ATP2C1, AUP1, AURKB, AVIL, B2M, B3GNT2, B3GNT4, BAG2, BAG3, BANP, BCAT1, BCO2, BIRC5, BLACAT1, BLM, BPIFB1, BPNT2, BTBD8, BTNL8, BTRC, BUB1B, C15orf62, C19orf38, C2orf42, CACYBP, CAMK2G, CAP2, CAPN15, CASP9, CASS4, CATSPER3, CATSPERE, CCDC117, CCDC150, CCDC154, CCNA2, CCNB2, CCNE1, CCNH, CCP110, CCT3, CCT4, CCT5, CCT6A, CCT6B, CD177, CDHR2, CEBPZ, CENPO, CEP55, CGAS, CGB7, CHMP2B, CHRNA9, CIP2A, CKS2, CLDN15, CLEC18B, CLEC7A, CLIP4, CLK3, CLYBL, CNGA3, CNPY3, CNTN5, COL9A2, COMP, CREB3L1, CREBZF, CRELD1, CRY1, CTDSP2, CTU1, CYB5R4, DCAF16, DDHD2, DEDD2, DELE1, DENND3, DFFA, DHX34, DIAPH3, DLGAP5, DNAJA1, DNAJB1, DNAJB4, DNASE1, DNASE1L2, DOK2, DONSON, DRC3, DROSHA, DSE, DYRK2, E2F7, ECM2, ECT2L, EDEM1, EFHC2, EID3, EIF4A2, EMB, ENO2, EOGT, EPN2, EPPIN, ERBB4, ERG28, ERICH6, ERMAP, ERMN, ESAM, ESPNL, ETS1, EVC2, EXO1, EXPH5, FADS2, FAIM2, FAM107A, FAM221B, FANCI, FASN, FASTK, FBF1, FBXO2, FCN3, FERMT3, FGF17, FGFR1OP2, FHIP1B, FKBP4, FLACC1, FPGS, FPGT-TNNI3K, FTCD, FUCA2, FUT8, FXR1, GAL3ST1, GALNT12, GALNT18, GCNA, GDI1, GGCX, GGT6, GHRL, GINS4, GJB5, GK5, GKAP1, GLS, GLYCTK, GNB1L, GNB3, GPR162, GPR180, GPX8, GRIK5, GTF3C3, GTSE1, H1-0, H2AC11, H2AC13, H2AC6, H2BC12, H2BC15, H2BC21, H2BC5, H2BC6, H2BC8, H2BC9, H3C10, H3C6, H3C8, H4C4, H4C8, HAPLN2, HEATR6, HELLS, HEMK1, HERC4, HGFAC, HIBCH, HIF1A, HIF3A, HIGD2B, HJURP, HK1, HLF, HMCN2, HNRNPC, HPRT1, HROB, HSF4, HSP90AA1, HSP90AB1, HSP90B1, HSPA4, HSPA4L, HSPA5, HSPA8, HSPD1, HSPE1, HSPH1, IFT27, IGF2BP3, IGFBP3, IL11, IL12A, IL1R2, IL22RA1, INTS8, IQGAP3, ITGA10, ITGA7, JAKMIP3, JPH2, KANSL1L, KAT2A, KCND1, KCNJ14, KCTD6, KIAA1614, KIF14, KIF20A, KIF2C, KIFC3, KLC2, KLHL12, KLK5, KNL1, LANCL2, LAPTM5, LARS2, LIPC, LMAN2L, LMO2, LMOD1, LRP5, LRRC15, LRRC24, LRRC36, LRRC39, LSMEM1, LURAP1, LYG1, MAMDC4, MAN2B1, MAP2K6, MAP3K12, MAPK14, MARCHF7, MCF2L2, MCHR1, MCM4, MCM5, MDN1, ME1, MEFV, METRN, METTL21A, METTL25, METTL27, MFSD1, MFSD12, MIB2, MID1IP1, MKI67, MKNK2, MMP13, MPHOSPH8, MPP2, MRPL18, MSH4, MT-CO3, MTCH1, MTFR2, MTNR1A, MVK, MYOT, N4BP3, NAA16, NADSYN1, NAGLU, NBL1, NCAPG2, NCAPH, NCBP1, NDRG4, NEB, NEK10, NHLH1, NIBAN3, NKPD1, NMNAT2, NMU, NOL6, NOL8, NPBWR1, NPC1L1, NPEPL1, NPTXR, NPW, NRBP2, NRSN2, NSMCE4A, NUDT3, NUDT4, NUDT9, NUMBL, OGA, OIT3, OMA1, OPLAH, OR2B6, OSGIN1, OXTR, P2RX6, P4HA1, P4HA2, PAN2, PAPOLA, PARP3, PARPBP, PBK, PCBD1, PCBD2, PCED1B, PCSK1N, PDE6A, PDE7B, PDIA2, PDIA5, PDK1, PEX12, PFKFB2, PGD, PGGHG, PHAF1, PHB2, PHEX, PIF1, PIGL, PIMREG, PKD1, PKNOX1, PKP4, PLA2G3, PLA2G6, PLEKHD1, PLIN4, PLOD1, PLOD3, PLPBP, PLXNA3, PMEPA1, PMF1, PNPLA3, POLG2, POLK, POLQ, POU2AF3, PPDPF, PPID, PPME1, PRAM1, PRDM6, PRR11, PSMC3, PSPN, PTGES3, PTOV1, PTPRQ, PTTG1, PUS10, PWWP3A, PXT1, QARS1, QPRT, QRICH2, RAB26, RABEP2, RAC3, RAD52, RANBP10, RASAL3, RASSF4, RASSF6, RBM14, RBM15, RBM3, RBM4, RBM48, RCC1, RCN3, REEP2, RFC3, RFX2, RGCC, RGS5, RHBDD2, RND2, RNF112, RNF126, RPAP1, RPL22L1, RPS6KL1, RRM2, RTKN2, S100A7, SAA2, SACK1E, SAMD15, SAT1, SATB2, SCAMP4, SCART1, SCGB2B2, SCO2, SCRN2, SDF2, SERPINH1, SERTAD1, SFTPD, SHROOM1, SIX5, SLA2, SLAMF7, SLC10A6, SLC16A11, SLC16A13, SLC18B1, SLC23A2, SLC23A3, SLC25A10, SLC25A18, SLC25A45, SLC25A6, SLC26A6, SLC27A5, SLC28A3, SLC35B2, SLC35E3, SLC36A4, SLC39A10, SLC46A1, SLC47A2, SLC5A6, SLC6A6, SLC7A5, SLFNL1, SMAD6, SNAI3, SNRPB, SNX3, SNX4, SORBS1, SOWAHA, SPACA9, SPACDR, SPAG17, SPART, SPDL1, SPMIP3, SPR, SPRED3, SPTSSA, SREBF1, SRRM5, SRSF7, ST13, STAR, STAT6, STIP1, STX1B, STXBP1, SUGT1, SULT1A1, SUMO3, SYT5, SYVN1, TAF6L, TARBP1, TASP1, TBC1D8, TBCK, TBX4, TCAP, TCEAL3, TCERG1, TCN2, TCP1, TENT5B, TFPI2, TFRC, TG, THAP2, THAP3, THAP9, THNSL1, TJAP1, TM2D2, TMC6, TMCC2, TMCO4, TMED3, TMEM18, TMEM200A, TMEM268, TMEM270, TMEM40, TMEM86A, TMOD4, TNFAIP2, TNNC1, TNNT2, TOB2, TOGARAM2, TOMM20, TOP2A, TP53I3, TPPP, TRA2A, TRABD2A, TRAF2, TRAPPC5, TRIB2, TRMT11, TRMT112, TROAP, TRPM3, TSNAX, TSPYL4, TTC17, TUBB1, TUBE1, TXNRD3, TYMP, UBAP1L, UBTF, UCN2, UGT1A1, UHRF1, USP21, UVSSA, VASH1, VPS4B, VPS51, VSTM5, VWCE, VWF, WBP1, WDR6, WDR87, WFDC11, WFIKKN1, WFS1, WHRN, WIPI1, WSB1, WWC3, XKR8, XPO1, YJEFN3, ZC3H18, ZC3H8, ZDHHC19, ZGLP1, ZHX3, ZNF117, ZNF143, ZNF189, ZNF280D, ZNF329, ZNF337, ZNF341, ZNF385C, ZNF471, ZNF513, ZNF569, ZNF610, ZNF638, ZNF646, ZNF761, ZNF768, ZNF816, ZSCAN22, ZSCAN26
